Paper: PMC4872731
Gene lists read by software from the paper's tables and supplementary files (Rummagene). Names were converted to human gene symbols, whatever the organism studied; row order is not kept.

Column: oncotarget-07-6538.nxml--5
Caption: to take part in translocations based on the Mitelman Database of Chromosome Aberrations (Table **3**)  Candidate fusion transcripts in gastrointestinal stromal tumorsFC* ≥ 2CDC42EP2ACTBNPEPL1BET1LOSBPL9SEPT9IGF2FBXO25CCND1TCEA1DSCAML1EPC1SQSTM1TOP2BKITPCBD2LASP1FUSARHGEF17GABBR2STAT5BGAPDHTNPO1LRSAM1RBMS1
Genes (15): KIT, LYPLA1, HNRNPA2B1, FXYD6-FXYD2, POLA2, STX16, CTSL, GAPDH, FBXO25, UBR4, EPS15, P2RY6, TDRP, RALGPS1, IGF2

Column: oncotarget-07-6538.nxml--Unnamed_5
Genes (25): GABBR2, DSCAML1, STAT5B, CCND1, CDC42EP2, FUS, ACTB, TNPO1, BET1L, PCBD2, EPC1, LRSAM1, KIT, FBXO25, ARHGEF17, IGF2, GAPDH, NPEPL1, SEPTIN9, TOP2B, SQSTM1, OSBPL9, TCEA1, LASP1, RBMS1
